Source: Rummagene, which extracts columns of genes from supplementary tables. Genes are given as human symbols even where the study used another organism, and not in the table's order.

Genes (34): ENO1, TARS1, FN1, ANP32B, CALD1, SOD1, PKM, ADRB2, VDAC2, ATP5F1A, SFN, PPP2R2B, ACTN1, MECP2, COPA, MCTS1, GFAP, TGFB1I1, MYO1C, SERPINA1, MBP, MCM7, ACTA1, VIM, FLNA, HSPA1A, HTRA2, IQGAP1, TTR, C1QBP, CRYGS, PNMA2, DDX46, HNRNPF
Column: Data_Sheet_1.docx-1-Gene_name
Caption: glaucoma and other neurodegenerative diseases for the preparation of antigen microarrays (Array design in **Supplementary File 1**)  Click here for additional data file

Genes (22): SERPINA1, VIM, GFAP, CALD1, C1QBP, SPTAN1, ADRB2, SNCG, ENO2, TARS1, HSPB1, CRYAB, RLBP1, PGAM1, PNMA2, HSPD1, SAG, MBP, CRYBA1, VDAC2, ANXA5, CRYAA
Column: fimmu-12-616421.nxml--Gene_ID
Caption: that have been identified as targets to glaucoma-related autoimmunity by different groups and methods (**Table 3**)  Glaucoma-related antigens identified in different previous studiesHSPD1HSPB1HSPA1CRYAACRYABCRYBA1ANXA5Isoform not specified; UBB used for analysisGFAPIsoform not specified; YWHAZ used for analysisSPTAN1ENO2VIMMBPRLBP1GSTSAGH4SERPINA1SNCGVDAC2CALD1PGAM1TARS1C1QBPPNMA2ADRB2CLTA/B/C

Paper: PMC7933590
